Gene lists read by software from the paper's tables and supplementary files (Rummagene). Names were converted to human gene symbols, whatever the organism studied; row order is not kept.

Genes (431): JAK1, SLC48A1, PPFIA1, SLAMF7, OAZ3, HPS1, GBF1, TOM1L2, PCNX3, TIMM8B, CYP2U1, STRADA, RUNX1, SVIL, PIEZO1, GTF2F2, TBP, PIP5K1C, PDP1, GRAMD1A, OGA, CKAP2, LSS, SFXN3, PLPPR3, TAX1BP3, CCNH, TSC22D1, RXRA, ITPKC, IGFLR1, NARS2, HLA-DOB, UBE2T, ZBED6, DAGLB, IDUA, RAB42, FLNB, GLIS2, SHF, PPL, ZNF608, ZFYVE28, KIAA0319, HMCN2, POLR1A, ETV7, ZBED11, CACTIN, FAM120B, MTCL2, CIMIP2B, ANKRD33B, SCN7A, SCAMP1, LYNX1, AHNAK, SSH3, RHPN2, SLC17A7, PKNOX1, WNK1, AADAC, MRPS11, EFNA5, NUMBL, MOV10, ZSCAN29, FOXO1, SLC9A1, DCTN1, SLC6A4, ANGPT4, PLA2G2C, SBF1, JMY, PC, KDM2A, EPS8, PRDM2, EGFL6, GBP4, GRAMD4, CEACAM1, ACY3, VPS13B, GABRG1, UBE2L6, ACOT13, SELL, CXCL11, DHRS4L2, EMP1, TPCN2, USP35, SLC25A30, MIDEAS, FBXL20, SLAMF1, TSPAN9, PKP3, TRABD, RNPEPL1, CLDN4, TFCP2L1, IFNG, THOC1, FAM133A, EPHA2, NLRP12, TMEM67, GIGYF2, AFDN, H2AC17, EEF2, GSTZ1, ORMDL1, CDKL5, GLRX5, RPS6KA1, FLNC, IL32, TCHH, RAI1, EMC9, SHPRH, DPY30, TRPV4, DMWD, ARHGEF17, MITF, CX3CR1, CCL19, ZP1, EPB41L2, PCDHGA9, TRMT112, PLXNB2, MAN1C1, SFRP1, APOL4, ZNF407, CXorf65, GPR171, GBP1, KLK10, MYO18A, ZNF79, PTH1R, CST2, DMAC2, TPT1, ZNF337, TSC22D4, ANKS6, RPS6KA2, CMC4, ATOH7, USP14, HCFC2, ALOX15, AHRR, CST4, PDE4A, EIF3L, SPOCK2, NOL7, FOXA2, STMP1, LRRC32, CXCL9, ACAD10, ETV6, MICU2, HMGN5, SLC51A, UTP20, MRPL14, ALOX5AP, EML2, LRRC4B, SELENOH, OSBPL5, PABPC3, ELN, METTL21C, ZSCAN16, RAMP1, DHRS9, SPINK13, MPHOSPH6, TEX261, MAGOHB, LNPEP, EXOC6B, SPRED3, MEOX2, RAB11FIP5, DXO, COL16A1, MANF, MAFF, CUX1, CTXN2, ZNF32, NCOR2, BCL2L2, CD38, CHKA, GIGYF1, MAP1A, PPP3CA, AP1S2, NDST1, FCGBP, PLEKHN1, LSM2, PEX3, ADH1C, NR2F1, GPHRB, IL18RAP, SASH1, RNF216, TRPM2, LRFN1, TBC1D22A, SH3PXD2A, JADE2, KLF16, TBX21, KCTD11, CLEC5A, SRFBP1, ABHD2, ZFP57, MAPKBP1, APPL2, PFDN6, BICD2, MTREX, ECE1, FHIP1A, PNPLA7, AMZ1, TNFRSF13B, LPIN3, NEDD8-MDP1, ARAP1, PIGS, TMEM181, FOSL2, CD2, CD3G, CDK19, DEMA1, MMP17, ST6GALNAC6, SSBP2, SNRPA1, HSPE1, FLOT1, IL2RG, KIZ, CCL18, AIM2, TRABD2B, WFDC5, RIPK4, NBPF10, RASL10A, MRS2, FSTL3, MEA1, LOXL4, TAP1, UTP14C, THEMIS2, MRC2, ANKRD13A, CACNA2D4, MLLT6, ICOS, SMIM10, NFIL3, CAB39L, ARID1B, FBXO6, GBP5, FOXJ2, SNED1, PTCD1, AHDC1, ARRDC3, WNT9A, PGLYRP2, MIOS, NTSR1, WTAP, PSMG2, NDUFV2, PREB, MRPL55, SCNN1A, HPDL, ERBB2, AP2A1, KLHL14, RB1, PCNX1, DVL1, PYGB, ARRDC2, BLOC1S1, JUNB, ZNF429, GZMB, ATP11A, NDRG3, POLL, CAAP1, BCL2L14, FOXK1, TMEM14B, ANKZF1, STAC, IGSF21, ATP1A3, GPR27, KATNA1, FRMD8, GMCL2, ZFP36L1, ANXA2, APC2, SCN4B, SRL, HIF1AN, AGAP1, RNF175, CYBRD1, CST9, TFB1M, FCRLA, GMPR, LY6H, ZNF729, GALNT10, TMOD2, FBXO24, PDE2A, CACNB1, GPR37, TRIP6, IER3IP1, TXLNA, CCDC9B, RASAL1, STARD13, SMIM10L1, CDAN1, KAZN, PLXNA1, NDNF, LATS2, SORCS2, ZNF165, CHRAC1, WASF2, PDE7B, KAT7, FXYD5, UNC5C, ARB2A, ELK3, NUAK1, VWA8, SLC22A3, BATF2, SSBP1, RTL8A, ICOSLG, ATP6V1B2, CIZ1, AAK1, NUMB, DCUN1D5, CXCL13, ISG20, PPP1R3C, STAC2, SERTAD2, ZFP36, TIPE3, CCR7, LILRA2, PGAP3, IFNL4, TMCC1, TAF11, IFNB1, NTN5, KCNT1, VNN1, CNNM4, PI3, EEF1E1, ARHGEF26, CDC20B, MUSTN1, TMC4, SUGT1, RXFP1, NOVA2, CAST, EPB41L1, SNRPD1, TBC1D7, MT-CO2, D2HGDH, SBNO2, ONECUT1, PCDHB6, CLDN10, AP3D1, BLCAP, LAMTOR5, PSMA5, C1orf115, SYDE1
Column: Table1.XLSX-Supplementary_Table_1-gene_name
Caption: Click here for additional data file

Genes (428): NTSR1, AHDC1, FAM133A, GBF1, CDK19, ATOH7, CDAN1, ZNF337, CST2, GALNT10, PTH1R, NDRG3, IER3IP1, ANKRD33B, SELENOH, EPB41L1, CDKL5, PREB, PPP3CA, SCN7A, ABHD2, MUSTN1, IGSF21, NEDD8-MDP1, CD2, MANF, STRADA, JAK1, RAB42, AGAP1, STAC2, TMEM14B, MOV10, GSTZ1, SPOCK2, USP14, OSBPL5, TAF11, PIEZO1, TRABD2B, SLC17A7, AP3D1, ARRDC3, RPS6KA2, TBX21, UBE2T, GTF2F2, APC2, CXorf65, NOL7, TMEM67, CST4, ZNF32, LRRC32, ANXA2, RNPEPL1, TXLNA, KATNA1, ZNF608, KCTD11, FHIP1A, VNN1, GRAMD1A, IFNG, THOC1, CACTIN, PIGS, NDST1, ARAP1, AMZ1, AADAC, SRL, KAT7, CAST, DAGLB, EFNA5, EMP1, GZMB, TRMT112, TBC1D22A, WNT9A, GIGYF1, CEACAM1, CHKA, KLK10, RNF216, WFDC5, SLAMF1, EIF3L, DMWD, SUGT1, STAC, CLDN4, ANKZF1, SLC6A4, MAN1C1, ANGPT4, AHNAK, CST9, TRABD, SVIL, TFCP2L1, PKNOX1, ORMDL1, PC, CDC20B, GBP4, TAX1BP3, BCL2L2, MIOS, DPY30, ANKRD13A, RAB11FIP5, DVL1, BLCAP, OGA, EMC9, ALOX15, HPS1, PIP5K1C, HPDL, IFNB1, IL2RG, CCR7, USP35, TBP, ICOS, RXFP1, FOSL2, FOXJ2, C1orf115, EEF1E1, CXCL11, POLR1A, CCL18, ZSCAN16, ETV7, CX3CR1, PPP1R3C, APPL2, PGAP3, WNK1, RPS6KA1, SNED1, CMC4, MAPKBP1, GMPR, STMP1, SCAMP1, SFXN3, CCDC9B, KCNT1, CLEC5A, CAAP1, PTCD1, DHRS9, DXO, ITPKC, PDE7B, BCL2L14, MMP17, RB1, NCOR2, SLC25A30, WASF2, WTAP, SSH3, TSC22D4, GPR27, IGFLR1, MEOX2, SCNN1A, OAZ3, SMIM10, AP2A1, CD3G, ERBB2, CKAP2, ACAD10, ATP11A, PDP1, FCGBP, CCNH, ALOX5AP, TMEM181, RXRA, MIDEAS, HCFC2, D2HGDH, EPHA2, SYDE1, ZFP36, PKP3, MICU2, AAK1, GBP5, ST6GALNAC6, MAGOHB, FBXL20, CHRAC1, LPIN3, METTL21C, CAB39L, HLA-DOB, SBF1, CYP2U1, LILRA2, EGFL6, SPRED3, SELL, FRMD8, SLC9A1, JUNB, UNC5C, ATP6V1B2, EEF2, BLOC1S1, NR2F1, ZNF407, BATF2, SHF, PFDN6, LY6H, ARHGEF26, MRPL55, FLNC, GLIS2, SMIM10L1, RAMP1, CIMIP2B, TRPV4, SBNO2, AHRR, PCDHB6, SLAMF7, ADH1C, ZBED6, PLXNA1, ZNF79, TFB1M, PDE4A, ARRDC2, SERTAD2, FOXO1, STARD13, TOM1L2, SNRPD1, KAZN, SNRPA1, VPS13B, PI3, FCRLA, GPHRB, CD38, CXCL9, RIPK4, ZP1, HMGN5, HIF1AN, JADE2, MAP1A, PPL, GMCL2, LAMTOR5, SSBP2, CACNA2D4, CYBRD1, LOXL4, EPB41L2, BICD2, DHRS4L2, MEA1, PRDM2, TIMM8B, FOXK1, ZFP57, ECE1, ELN, TIPE3, PLEKHN1, TMOD2, RNF175, SLC22A3, ACOT13, MPHOSPH6, KLHL14, MLLT6, NDNF, ONECUT1, ZNF729, TEX261, RUNX1, CLDN10, ARHGEF17, UBE2L6, PDE2A, TAP1, AIM2, NTN5, PCDHGA9, CCL19, PYGB, IL32, FXYD5, CXCL13, NDUFV2, ICOSLG, GPR37, TNFRSF13B, MYO18A, PCNX3, DEMA1, HMCN2, LRFN1, LSS, SH3PXD2A, MRS2, NFIL3, ACY3, PSMA5, TMC4, NUMBL, MAFF, AP1S2, RAI1, GRAMD4, SORCS2, ZFP36L1, ZFYVE28, PNPLA7, CNNM4, LYNX1, ZNF429, GBP1, CUX1, IL18RAP, FLOT1, ETV6, GIGYF2, SHPRH, IFNL4, MTREX, DMAC2, SLC48A1, CTXN2, KLF16, RTL8A, RHPN2, SLC51A, RASL10A, MRPS11, SRFBP1, SSBP1, ZBED11, TPCN2, TSC22D1, FBXO24, APOL4, MRC2, SCN4B, EML2, AFDN, CACNB1, GPR171, POLL, NLRP12, LRRC4B, LATS2, KIZ, CIZ1, FSTL3, ISG20, PABPC3, FLNB, EPS8, H2AC17, IDUA, NUMB, MRPL14, EXOC6B, NOVA2, TCHH, TRPM2, PLPPR3, NBPF10, NARS2, UTP20, COL16A1, TRIP6, GABRG1, HSPE1, PSMG2, TPT1, TSPAN9, MTCL2, PEX3, DCUN1D5, MITF, ANKS6, SFRP1, PLXNB2, FBXO6, NUAK1, RASAL1, DCTN1, SASH1, JMY, ZSCAN29, LNPEP, KIAA0319, ZNF165, LSM2, UTP14C, ARID1B, PPFIA1, ARB2A, TMCC1, KDM2A, VWA8, ELK3, GLRX5, FAM120B, PCNX1, THEMIS2, ATP1A3, FOXA2, PGLYRP2, SPINK13
Column: Table1.XLSX-Supplementary_Table_1-gene_id
Caption: Click here for additional data file

Genes (840): CFLAR, HLA-E, HSPG2, GLA, LAMA2, TLX1, MDM2, TTN, RALBP1, HLA-B, HIF1A, MMP7, VDAC1, BIRC2, CGA, CCL4, SP1, RPA1, CSF3, C11orf65, FURIN, NEDD9, EPHB2, F13A1, ALB, STAT3, MPL, GAD1, NOTCH2, ABL1, BIRC5, CTNNB1, IFNA2, HAVCR2, TRA, KRT19, CREB1, CXCR3, PTEN, CCL11, TLR7, HSPB1, GLB1, ITGB1, TNFSF4, TFRC, IDH1, VCAM1, IL2RB, BIRC7, CYP1A1, ACE, KRT8, PDCD1LG2, SAG, ITGB7, ADAM10, TERT, BSG, BRCA2, KNG1, HDAC3, CCR4, NRAS, IVNS1ABP, PALLD, TF, NEK1, FASLG, FCGR3A, BMI1, VCP, MME, STING1, FGFR3, TNFSF10, CDK4, DCT, SPTAN1, ITGB3, CHRNA7, HGF, ADRB2, TH, HSPA4, CCR2, HLA-C, MLKL, BCL6, NPY, MSH3, KCNH2, F5, EPCAM, IL12A, JAK1, H2AX, MSN, NUCLEOLIN, FN1, SOX9, AICDA, TPI1, GCG, TXN, FUS, CEACAM1, CD22, PLAT, CCR5, ELANE, PIK3R1, ABCC1, ACP3, SPP1, CEACAM4, CD1A, PTTG1, EIF2AK2, SCN4A, THY1, F11R, CYP1A2, LHCGR, MPO, NTRK1, KRAS, AIRE, EGFR, APOA1, SLC7A5, XRCC6, MBP, RPSA, SMN1, RHEB, ABCG2, IGH, FHIT, CD226, TP53, ICOSLG, MYL2, ROCK1, SLC9A3, ELAVL4, IRAK4, SNCA, TREM1, PRTN3, PTPN22, IL4R, FCGR2B, PGK1, PRKCB, CTLA4, CD4, SART1, IL6, KRT17, KITLG, TNFRSF1B, PLP1, TIMP1, MYL3, IL18R1, C1QBP, BCL2, NTRK2, PTPN11, ATRX, VTN, POLE, HLA-DQA1, SLC25A4, RCVRN, PSCA, SST, RHOB, YWHAB, CBFB, ALCAM, HBG1, TNF, CDK9, ITGAL, LGALS9, CD9, CD8A, FCGR3B, RIPK1, PTHLH, CD86, TBK1, COL3A1, LMNA, TNFRSF9, ACE2, BAX, CDH3, SERPINE1, IL1R1, TGM2, CD79A, ICAM3, SERPINA1, HFE, HEXA, CD1C, MSH6, NFE2L2, MMP11, F2RL1, BCR, TGFB2, MTOR, HLA-DRB1, FGA, PSMB8, EPAS1, GAD2, IGF2R, ARSB, KARS1, ITGAM, AHR, ING1, PTGS2, SERPINA3, SOX2, TLR9, MVP, ENO1, ATP2A2, NPHS1, ANXA5, CHGA, NCAM1, NGFR, MSLN, CD34, CDX2, CAT, DNASE1, SLC2A4, SOD2, SLC4A1, CCR3, NANOG, SERPINC1, COL4A5, MS4A1, MICB, EIF2AK3, ROR1, MIF, PFKFB3, HLA-DPA1, CD81, SLC16A1, PVALB, STAT5A, SEMA3A, CCL17, ALK, CALM3, TNFRSF10D, CD44, CD200, TUBA1B, MSR1, TPO, TTR, TNFSF13, VIPR1, ICAM1, VTCN1, CXCL1, CALR, CD274, CALCA, PRPH2, CDK6, IL21, NUMA1, ANXA1, GBA1, BAK1, UCHL1, ADAM17, GSK3B, TNFRSF10A, CD3E, NR1H2, STAT1, CYP2A6, PRKCZ, MLANA, LIG4, MYCN, PDGFB, CLEC12A, CD47, TNFRSF10C, GSR, CCND2, MAP1B, ITGA2B, CASP6, S100A8, HSPD1, ABCA1, ACTG1, HLA-DRA, CSNK2A1, IL3, ICOS, IL2RA, PRDM1, TYR, OSM, LIPA, IL15, FGF2, MMP9, BMP7, CTSL, KLK3, PTPRN, EIF4EBP1, CXCL8, CD1B, MYD88, CXCR5, CD14, CSF1R, CD2, NEUROD1, TGFA, CIITA, TAP1, ANK2, PTX3, GHR, MKI67, FUT4, MMP3, TRB, MITF, VWF, DNAJB1, CD46, HSP90B1, CANX, GRN, ENO2, PPIA, IRF3, ERBB3, F2, CALM1, IGF1, TSHR, SLC9A1, ETS1, ARSA, MPZ, ITGA4, CCL2, ATM, ANXA2, TOP2A, CLDN3, RB1, ADA, GAPDH, COL17A1, DSG3, ANTXR2, SOCS3, ALOX12, IL6ST, GATA4, ANPEP, TSC2, NTRK3, HRAS, TIMP3, MC1R, HTR3A, PTCH1, UBC, SYK, VEGFA, ITGB2, CXCL10, CD207, IL4, LAG3, EMD, SAMHD1, GYPA, AGER, ALPP, F3, CD63, IL13, GLI2, IL2, STAT4, ITGA2, NCSTN, BTK, CYCS, LRP1, HMOX1, RIPK3, CSF1, TG, LEP, CASP1, BRD4, BCL2L1, NFKB1, ENG, HELLS, CD58, HPSE, HLA-DRB3, KRT1, IL16, TRAF6, FOS, CXCL9, EDN3, ARID1A, TUBB3, PPARA, VHL, RPS27A, BECN1, TGFBR2, YBX1, CD40LG, CXCL12, NFKBIA, RAC1, POU5F1, FGF4, CR1, CALM2, APOB, ADAMTS13, TP63, TLR1, NOX4, PRF1, MAP2, NLRP3, PMS2, CTCF, TREX1, HMMR, TNFRSF11B, GYPC, PDGFRA, CSF2, CCNA1, MUC1, OPA1, IL12B, PLAUR, ABCC3, PCSK9, PF4, DSG1, ITGAV, IL10, MAPK1, LCP1, PARK7, HLA-DPB1, CR2, CASP8, BRAF, NR3C1, NGF, DNMT3A, NEXN, TET2, IBSP, TNFRSF11A, EDNRA, TLR3, CREBBP, BID, NT5E, TGFB1, PLG, PTPN3, CDH1, NECTIN1, CDK1, SIRPA, IL1A, CD38, IFNG, ELN, EPO, MAP3K14, EGR1, MYH9, THBS1, ABCB1, PAK2, ICAM2, CEACAM3, CD27, CHAT, MAG, CCL3, KLRK1, BMP2, KIR2DL1, MAPK14, KIR2DL3, SLAMF7, DST, HMGA2, TKT, PARP1, HP, ACKR1, ERBB2, CD83, ITIH4, IGF1R, VSIR, LDHA, S100A1, AGT, IAPP, IL5, KMT2D, ITGB4, UBE3A, CDCA7, CBLB, BCAP31, EIF2S1, SLC17A5, RARS1, CD55, CASP9, CRK, CD59, THPO, NECTIN2, RIGI, LGALS1, CXADR, S100A4, FAP, NES, GAST, CASP7, MMP2, FLT3, TLR2, SOX10, CCL20, BGLAP, CEACAM8, CD33, TLR4, RPE65, CD209, EPHB4, CD247, FGFR2, PRKDC, MLXIPL, INPP5D, GRP, ERBB4, MLH1, ATR, PDCD1, EDNRB, CSPG4, LTA, LIMS1, B2M, CA9, PSMB9, CD80, DMD, STK11, TNFRSF1A, ITGA6, FCER2, P2RX7, AFP, CASP3, APP, FGFR4, BMP4, CTAG1B, HLA-A, ROS1, GAA, NTF3, CDKN3, TRG, TNFSF11, DHFR, TCL1A, SHC1, GATA2, GNAS, CD68, HSPA8, PAX2, ARHGAP45, WT1, XDH, GUSB, ID1, PRKCI, SPN, CD1D, NRG1, TRIM28, PDX1, GPT, DDX3X, FOLH1, NOS2, ITGAX, FOXP3, AREG, FGFR1, HSP90AA1, MR1, IDO1, PCNA, MYO7A, SELE, SMARCA4, NFATC2, CST3, TSLP, PIK3CA, PTPN2, JAK2, DNAH8, KDR, SLC6A3, ITPR1, CNP, COMT, FAS, MTR, MCL1, HMGB1, CCL5, LAIR1, IGFBP2, CDKN2A, LAMP1, NPM1, CXCR4, INHA, PRKCA, SLC6A4, MAPK12, IRF4, LMOD1, AKT1, TNFRSF8, IL18, RACK1, CTNNA1, ODC1, PMEL, PRDX1, BARD1, HSP90AB1, CTSD, FYN, SOD1, CD28, HLA-DQB1, DDR1, THBD, MAPK8, VIM, SELL, BCAS3, BIRC3, ACHE, PPARG, XIAP, RECK, MAPT, CCR6, HSPA5, CLU, S100A9, RUNX3, CCL22, STMN1, HYOU1, IL9, VDR, TNFRSF10B, SELP, IL23A, HDAC9, MBL2, LAMP2, PYCARD, PVR, CD40, NEU1, MMP1, TUBB, TNFRSF4, CRYAB, BRCA1, CD99, CEACAM6, TSC1, JUN, SYNE1, MYC, BAD, GDF15, IFNA1, EPHA2, DPP4, LTF, IFNB1, CP, BMP6, YWHAZ, FLT3LG, PSAP, CD79B, CREB3, PLA2G6, CCKBR, MAPK3, PHB1, TNFSF13B, TLR5, PLAU, HLA-G, LEPR, CYP19A1, IL1B, P4HB, S100B, INS, TP73, XRCC5, GZMB, RHD, KLF4, RELA, XBP1, E2F1, HSPA1A, COL2A1, GZMA, CCR7, CNTN2, NFATC1, TJP1, CDKN1A, MYLK, NR4A2, APC, TNFRSF17, TRD, CCR1, PNP, GPC3, PARD3, PROM1, DCN, F2R, RET, PDPN, CEP85L, G6PD, EGF, BAP1, SPTB, CCND1, IL17A, GAL, CD69, IL11, KIT, CEACAM5, ADAMTSL1, C4A, COL7A1, CACNA1A, HMGCR, CFH, MMP14, CAMK2G, FGF1, MUC4, IL7, MAN2B1, CD36, CAV1, ADCYAP1, MICA, PANX1, MMP13, DSE, AKAP13, ANG, C3, AURKA, PLA2G2A, GFAP, CLEC7A, PON1, TGIF1, CD19, CD70, GSN, TNC, VIP, PRKG1
Column: Table1.XLSX-Supplementary_Table_2-Gene_Symbol
Caption: Click here for additional data file

Paper: PMC9679378
